Gene lists read by software from the paper's tables and supplementary files (Rummagene). Names were converted to human gene symbols, whatever the organism studied; row order is not kept.

Genes (33): KIR3DL1 STAT1 LAG3 STIM1 IRF5 STAT6 CD79A GZMB HLA-DQB1 IL13 STAT5A IL10 CD68 MS4A4A STAT4 STAT5B IL17A KIR3DL3 CCR8 KIR2DL3 CD8B IL21 HLA-DPA1 CD3E KIR2DS4 CCR7 KIR2DL4 CTLA4 HLA-DRA VSIG4 CD14 KIR3DL2 CD2
Column: 12885_2025_Article_15196.nxml-Table_2-Description

Paper: PMC12676843
